Paper: PMC11110195
Source: Rummagene, which extracts columns of genes from supplementary tables. Genes are given as human symbols even where the study used another organism, and not in the table's order.

Column: 13578_2024_1247_MOESM2_ESM.docx-0-Gene
Genes (11): DLL4, GAPDH, HES1, HEY1, HEY2, KDR, NANOG, NOTCH1, NOTCH3, NOTCH4, TBXT
